Paper: PMC7906947 (part 2 of 2)
Gene lists read by software from the paper's tables and supplementary files (Rummagene). Names were converted to human gene symbols, whatever the organism studied; row order is not kept.

Column: 262_2020_2727_MOESM2_ESM.xlsx-III_IV_vs_I_II-Name
Caption: Supplementary file2 (XLSX 307 kb)
Genes (1263): LCK, IDO1, TMEM177, LGALS9C, GLB1L3, SLA2, HOXD11, ITGA2, CCDC160, CDCA8, TNFSF15, SLC1A2, MUC15, FOXD4L3, RGMB, SELENBP1, NLRP7, MPP4, TMEM156, USP17L2, ASS1, LRRC3B, TCEAL2, FOLR3, KLHL10, CCND2, MYO6, ALDOB, POFUT1, GAD1, KLRC1, MINDY4, HEATR9, HOXB7, GBP1, CRTAM, CD163L1, EGFR, CSF2, ADAMTS15, ARFGEF3, PGA3, ADAMTSL1, DUX4, OR11H2, TPM1, FLVCR1, CYP26A1, TBC1D4, CYP4F2, TEK, DEFA6, GSDMB, ETNPPL, TRIM49D1, C18orf63, IL12RB2, PVRIG, CD24, IFNA13, RBMY1D, DRAXIN, MAGEA6, TRIB3, CYP2C18, PLIN1, IFI27, COL7A1, GZMK, HS6ST2, CST9, CST7, MSMP, PNMA5, MACROD2, POF1B, SYNE4, RBMY1A1, NANOGP8, PDIA2, MAP3K15, POU5F1B, RAET1G, TP53AIP1, KRTAP2-3, PTPRG, LIMD1, BDNF, TRIM9, SLC41A1, UNC5CL, SRPX, HGFAC, PLEKHS1, GPR34, RNASE13, CCNO, FMN1, OR1L1, DPEP3, HOXB8, PCDHA5, RFPL4AL1, EN2, FANCD2OS, NPIPA7, HSPA4L, GOLGA6B, OR12D3, AXDND1, SYT10, OASL, FUT6, CKMT1B, OR7D2, PPP1R1B, MARVELD3, CHRNB2, C17orf100, OR1G1, GNG13, EFCAB6, WNT4, OR2D3, KRT6A, LURAP1L, KRTAP5-1, COLEC12, PRAMEF4, PTH1R, CD96, RHOV, PLA2R1, FMOD, MRAP2, IFITM1, C2CD4B, GSTM3, SHD, TEX13C, TH, OLIG3, CHD5, USP17L30, LGALS13, PRAMEF15, POLR1G, CDO1, ACTRT3, PDLIM1, FBXL2, SLC1A3, KANK4, CHST9, CFAP298-TCP10L, LRRC52, NR1H4, DEFB1, ROR2, SERPINB4, ITK, ZNF556, SH2D4A, SULT1A1, GALNT13, PRAMEF14, IER3, ERVMER34-1, CFAP57, ACSS3, AKT1S1, NUTM2E, OR2A2, APOA2, SEMG1, SLC25A10, RLN2, USP17L24, CA1, OR2T10, DNAJC22, MAGEA3, OR5B2, ELF3, A2M, AMIGO3, PYHIN1, COL2A1, HACD4, RAB40A, OR1L4, CALN1, SERPINB3, CXCL3, DDC, PCDHGA5, EPHA4, SULT1B1, TEX54, C1QTNF2, LIPC, CBLIF, IFNA21, KRTAP22-1, GSTM1, TMEM158, EGFL6, MAGED4, NFASC, SLC3A1, CXCL11, OR7D4, BMX, HEPACAM, SLC22A1, GRIA3, JPH1, SAMD7, TET1, SAA1, MMP9, GOLGA6C, SGPP2, SPIRE2, PBX4, GC, DTHD1, MAGEA12, SLC16A14, TMEM217, USP17L4, MUC1, TNFRSF13B, YPEL1, PDHA2, APBA2, ALOX15B, IL17F, ACTC1, ERICH3, CD200R1L, ITLN1, CKMT1A, OR8H2, TBC1D3I, UGT2A1, COLEC10, SLPI, PPP2R2B, APOC1, TUSC3, GATA6, SSUH2, CD200, FGF18, CDCA4, GJB4, AKAP4, ITGA8, BCHE, FERMT1, TNFRSF9, SEC61A2, ST6GALNAC3, UBXN2B, RIBC2, TMEM238, BICDL1, NMUR2, MYOZ2, ATP2C2, PGK2, SYT2, KIF14, LY75, KLK7, KRTAP5-2, NDUFC2-KCTD14, OTC, TRIML1, CRYBA4, CSAG3, ZNF599, USP17L29, DEPP1, SLC38A3, SLC25A4, OPTN, ANXA10, NOX1, KLK12, CHGA, SMIM35, DMD, MUSK, SYNM, PABPC5, OR51A7, PKIA, ACSM2A, TNFSF18, IL22, SLC25A53, KCNJ12, TSPAN13, DUOXA1, INPP4B, TMEM200A, MAPKAPK2, FCRL6, RAP1GAP, USP17L17, PLTP, FCRL3, EDN1, ERVV-1, FBN1, IFIT2, KRTAP4-6, CLEC14A, USP17L20, LRRC32, GOLGA8S, CLHC1, CT47A12, PHEX, GABRA2, TAAR8, VAT1L, OR4D1, SPRR1A, IL1R2, NXPE2, CD40, TGM4, RHOXF2B, DLX4, CD2, SPMIP10, TTC16, WIPF3, EFNA5, APOA1, ADAM9, OR1N2, FAM227A, PLG, KLK1, EDDM3B, WDR93, DAAM2, SHC3, TBC1D3K, GABRA3, SLC10A6, SLC16A11, THRB, PLA2G12B, CEACAM5, HPX, TERB1, TEX47, SMIM32, CD27, VCX3B, DIXDC1, SHROOM3, NPIPB4, DPT, NAV3, MSX1, ZNF729, PRR20E, TP53TG3, RAPGEF5, MYO18B, GLYATL1, OR2M5, RNASE1, GCA, PCDHA10, CBX2, ADIRF, CXCL1, PDGFA, LRRC71, TBXA2R, LRIG1, ZNF331, ADAM32, KERA, RNF43, PRAMEF20, PCSK1, SOHLH2, TNFRSF11B, TNIP3, TM4SF4, CMTM8, RXFP1, PTGIS, DMBT1, SLC5A8, TRIM31, ATP8B1, OR52R1, NPSR1, AMELX, CEACAM6, SHBG, OR13C3, TM4SF5, ADCY6, C2CD4A, FIGN, BFSP1, MBD3L2B, C22orf15, CD3D, OLFML2B, ITIH5, CXCL10, SOX4, RNF148, FBXO39, LYG2, KRT5, GSTA1, ZNF365, SEMA3E, MS4A18, PARD3B, FST, APOBEC3H, OR10Z1, USP12, KRT81, TRPC6, MS4A12, CCL4L2, APOE, TRIM64B, POTEC, UNC80, POLR3G, STAT4, HEATR4, MCMDC2, STK33, ANO9, OR8K5, PCDH11X, CT45A10, TAAR1, MAGEA2, USP17L15, OR7G1, CCL3L1, OR2T12, KIR2DS4, CT55, RDM1, CHST4, PPP1R2C, AMY2A, SERTM1, SLC44A4, OR13G1, GNLY, OR51A4, KNG1, ONECUT2, ZIM2, XDH, HCN4, KIR3DL1, IL3, OR51E1, ACE2, SMC1B, PF4, TP53TG3E, DUOX2, NALF2, GHRH, OR5K2, LBP, C6orf58, IL1RN, CCL22, CTSE, FGGY, GBP5, CBLC, NOXO1, SLC30A8, RXFP4, RETNLB, ACHE, TCP11, UTS2, CST1, ULBP2, GZMA, UNC93A, GZMH, FHIP1A, FSTL5, PEG10, XKRX, FNDC11, IFNE, OR9G1, ACMSD, PI3, PARD3, PPIF, TMEM40, PPBP, MTUS1, KIF4A, FAM171A1, LILRB5, IL6, CSAG2, ZNF215, SERPINB2, GRAPL, GOT1L1, S100A12, ZNF479, CGB2, PGC, KIAA1210, MAS1L, TC2N, OR2T3, SERPINA6, PDLIM4, PRF1, CXCL2, FKBP10, USP17L22, ANKRD18B, ADAMTS4, CDH12, EOMES, CGREF1, TLCD1, TP53TG3B, LRAT, EPDR1, ITIH6, ITGA6, FGFBP2, PRPH2, ERVW-1, ADIG, IKZF4, TMEM132B, TBC1D3, DNAH3, APOB, TMIGD3, MMP2, C9orf43, SAA4, PRR20C, SERPINA11, RGS7, PRELID3A, SLC12A2, MYF6, DPYSL3, NLRP10, RCAN2, TRAM1L1, OR2AG1, NPVF, PLCXD2, PTHLH, CAPN8, SMPD3, TRAF1, CCDC190, PCDHGA2, IP6K3, FOXG1, IFNA16, CCL28, XAGE1B, UBE2L5, CD247, SYT13, BHLHE22, MAMDC2, ZIM3, OR4F15, RBM20, PROKR2, OR2A1, OR5D14, CSAG1, RASSF10, DRP2, CDKN1A, GP5, SLC6A20, KRTCAP3, LTBP1, TBC1D24, PLCE1, UGT8, IFNA1, SRPX2, FSCN1, SPATA31A7, SLC5A1, LTK, CCR7, GOLGA6L10, XKR5, CTNNA2, SCN5A, KRTAP4-16, CLC, HMCN1, SLC60A1, AEBP1, SH2D3A, CD28, IRX2, NME5, FOXA1, UBD, FUT2, GPR87, RASGRP1, AGT, HBD, TRIM2, F3, TAF1L, GOLGA6L22, CD163, DNAH14, SLC2A2, TLCD3B, NPIPB8, PRSS2, HOXC13, AP1M2, LIPH, USP17L28, ZNF415, TBC1D8B, ADORA2A, CXorf58, KRT6C, ETV7, SACK1D, XCL2, PTCHD1, TFAP2A, APOBEC3G, FEZ1, NFIB, C6orf118, NLRP9, REG3A, LAMA4, MUC5B, GSTO2, ZDHHC15, SLC2A14, APOBEC3B, KDELR3, GFPT2, SLC27A2, FSTL1, TRIM49C, KIR3DL3, GSTT2B, GUCY1A1, IL1A, RPTN, TRABD2B, TRPM8, MYRIP, C3, WNT3, OR14I1, DCC, OR6Y1, KIR3DL2, MT-ND2, TBC1D3E, RPE65, TACC2, CPNE4, SRGAP1, CDY1, AGTR2, UGT1A7, CCDC141, CERKL, HRNR, SAMD15, GPR50, ROBO2, MMP27, PTGDS, SYNE2, BCL11B, PKLR, OR7A5, ABLIM1, CAMSAP3, LRRC8E, ARHGEF35, ALOX5AP, DSC3, HOXA13, GCNT3, CCDC110, DSCAM, SLC6A2, OR8B2, INMT, COL9A1, CFHR2, PRSS48, OR4K13, HSPA2, GRXCR1, CEP97, EYA2, TMEM98, CFB, SPARC, KLK6, COMP, NAT2, DOCK6, LIPI, ADH6, ELOA2, ABCG5, NCKAP5, B9D1, MAPT, ITGA1, IL17RE, PRAMEF25, ZNF99, PTPRT, KRT23, SELE, USP17L11, SYT7, HLA-DQA2, SLCO1B3, TCEA3, SMR3A, RP1L1, GCKR, RAB25, TSPAN2, VCAM1, KIF21A, CDC42EP5, TRAT1, NPIPB3, MMP26, PRAC1, EPHB2, CFAP44, FBP2, MARVELD2, LYVE1, KLRK1, USP17L7, OR5M3, HIP1R, PRAMEF2, IRGM, GBP4, ANKUB1, AQP3, CCL8, GZMM, HOXA11, GAGE13, ALDH1L1, SPATA31A5, SAA2, SHROOM4, OPN1LW, IGSF21, TTLL2, ZNF711, ULBP1, CPE, PNLIPRP3, ERVK3-1, HMGB2, RBMXL3, P3H4, SRRM5, FZD5, OR5T3, PCDHGA3, OPRM1, KLHL13, SCN10A, FAM186B, POU5F1, S1PR5, THSD4, ARMC3, SLC1A7, IL32, GPR171, NPY1R, LRRIQ4, CNTN3, CXCL9, SLC9A3, GOLGA6D, CTSK, TAS2R38, CHRDL1, TREM2, TGFBR3, DIO2, AIPL1, PSAT1, JAKMIP1, KRTAP4-5, EPB42, GPX2, PDGFRA, SCARA3, PIGR, TDRP, PABPC4L, CAMP, RGS16, KRTAP16-1, IGFL1, PYCR1, CAPN13, RNF186, PPP1R11, PPIAL4E, DUOXA2, ACOD1, ACKR4, ZNF683, IZUMO2, CCDC158, BCL2L14, HHIP, CCL5, NOTUM, COL9A3, REG3G, PPIAL4G, USP17L13, ITGB5, ZFP62, LIN28B, SH2D2A, ANK2, SCN2A, UGT2B10, NLRP11, YBX2, DDR2, TBC1D3G, SLC39A2, PDZK1IP1, PPP1R17, MYL4, MAGEB5, CHRNA4, HLF, NR1I2, UNC5C, SPACA3, PLCB4, CHRND, SH3D19, CREB3L1, PLEKHG1, F11, CD3G, DSPP, GDNF, SHISA9, KLRC4-KLRK1, VCX3A, F2, LILRA4, TP53TG3C, LIN7A, ZNF695, CDHR1, ADAMTS1, AMBN, C10orf120, XPNPEP2, TNNC1, FOXP2, PRR15L, HGF, SIGLEC11, GKN2, SLC6A9, TIGIT, ANOS1, CNTN6, ELOVL4, PRR20D, WDR87, LAG3, H2AC7, CNTNAP3C, SPATA31D1, TRPM3, PTGES3L, FAM3D, FOLR1, PRR20A, RAB6C, LINGO2, DUSP2, STAP2, MUC20, LRRC37A, REG4, CCL3, PARD6G, KCNJ6, CD302, UBASH3A, SLC2A4, ZFAT, MUC4, NTNG1, ADGRF1, CTAGE1, GAGE2A, ODAPH, UBE2NL, FA2H, TP53TG3F, HBB, PRDM5, ANKS1B, FANCC, UGT1A8, GAGE2E, CLGN, F5, SLC39A14, GAGE1, C6orf15, PRR20B, SLC34A3, VNN2, PCDHGB1, KLRF1, IFNA4, MYH6, MNS1, ZNF703, LHFPL4, NLRP8, OR6C75, ENTHD1, PHYHIPL, ZIC2, GALNT18, KCNK15, PTCH1, EPYC, ATP1B1, SLC14A2, TMEM215, RBP3, C4A, VHLL, PHKA1, OGDHL, C12orf75, KDF1, WFDC9, CNGB1, NKD2, TCEAL6, FNDC1, GABRB2, TTR, LUZP2, TNNC2, NKX2-1, TXNDC2, ADGRG7, EPHA1, CREB3L3, NEFL, PKIG, ARHGAP8, BAMBI, LIPG, SLFN5, KIR2DL3, CYP27C1, SLC2A7, NFIX, THEMIS, SCN3A, IL1B, SCEL, APCS, PDILT, SMR3B, ARSJ, MARCKSL1, KLRC2, ZNF492, CLRN3, MYL3, PAGE5, ENAH, EBF1, ZSWIM5, CTSW, SIM2, GRM8, U2AF1, KIF24, ABCD2, HAPLN3, SPMIP6, DNAJB1, PLPP2, HMCN2, TEKT3, OR5L1, SALL3, TGM3, NR2F2, TRIM54, HBA1, OR5B17, CACNG8, TYR, MAGEA2B, ZNF705G, NLGN3, FUT3, RRAS2, SPACA9, OCIAD2, DEFB125, IL40, ATP10B, KIR2DL4, SLC38A5, CCDC80, TRPA1, PHLPP2, CYP19A1, CFAP92, EPB41L4A, BRS3, SPATA31F1, ACTL6B, EXPH5, C1QC, GJB7, MBD3L3, COL6A2, FOXD1, DNAJC12, FCN3, OCA2, SLC36A3, MERTK, RIPOR2, PPIAL4H, ANK1, OR51V1, FAAH2, KIR2DL1, SAP30, CNDP1, GZMB, NPW, GP2, DISP1, C4BPB, CDX2, MEDAG, RPL10L, OR2A12, CRYBB3, HOXB9, CNNM4, TRIM61, SH2D1A, OR2M7, RHCG, PLEKHA6, MGAM, PYY, DLG5, GGTLC3, OR4C12, ADAMTS12, FRMPD4, DUSP4, SAMD3, EEIG1, TTC24, CCL20, ANKRD55, PPP1R3C, MS4A8, HEPH, OR4K14, CDS1, ASCL2, CD160, PRSS1, OR5M1, CTLA4, CORIN, NPHP1, LAD1, SAA2-SAA4, POTEI, SCN4B, KIAA1549L, MYCN, KCNJ5, FABP1, NSG1, MAFF, COBL, SPANXN2, S100A14, AK5, RBP2, AKR7A3, TBX21, BMP3, CCDC89, IGFBP3, NLRP13, PRSS21, XCL1, LGALS4, DGKK, SDR42E1, PCDHB15, CRNN, SLC38A11, TMEM184A, TRIM67, CFAP47, FMO2, POTEH, IFNG, RTN4RL2, CHRDL2, CXCL5, PALM, SULT1C4, CGNL1, TM4SF20, HAPLN1, SLC6A14, TBC1D3F, NEFM, S100G, OR6K3, FXYD7, PCDHB11, POM121L2, APOL5, RBFOX2, HTRA4, ENOX1, NCR1, TCIM, STAR, BAAT, KRT222, MECOM, GDF3, MBD3L2, GYG2, AR, CD226, NCR3LG1, EHF, XAGE2, CCL4, VCX, GRIN2A, ABCG8, CXCR6, TUBB2B, ZPLD1, SYTL5, TDRD10, USP17L26, HLA-DQB2, SLC26A9, KLRD1, PPP1R14D, ST6GALNAC1, VSIG4, TRIM64C, TNXB, LRRN1, HSPB6, TNN, MYF5, KLRC3, MOG, CBY2, HPCA, SCML4, TNF, ARL13A, GLIS3, KIF3B, KIF5C, CAB39L, CFC1, ILDR1, SLAMF1, ZNF280A, TLE2, SLC35G4, SNTN, KRTAP5-11, KLRC4, THBS1, LHFPL3, PGLYRP4, RSAD2, NKG7, KCNK1, PTPN13, ANKRD18A, ETS1, CD5, PLAC1

Column: 262_2020_2727_MOESM5_ESM.xlsx-SheetA-A
Caption: Supplementary file5 (XLSX 26 kb)
Genes (39): HPX, VAV1, EGR1, CAMP, HLA-DQA2, S100A8, CFD, CD300LB, MUCL1, CD1D, CCL19, IL23A, LILRA4, RNF135, NLRP1, FFAR2, CARD9, MSRB1, TREM2, NAIP, S100A9, PYCARD, CTSK, STAT1, CR1, APOE, GBP1, HSPA1A, S100A12, PSTPIP1, RAB27A, TIPE2, CCL22, TLR5, HLA-DQB2, PADI4, HMGB2, APOBEC3B, SERPING1

Column: 262_2020_2727_MOESM5_ESM.xlsx-SheetB-B
Caption: Supplementary file5 (XLSX 26 kb)
Genes (84): KLK7, IL18RAP, CLEC2D, KLRG1, TXK, OPTN, CD96, FCRL3, IFNA16, HBB, CD3D, CTLA4, CFHR2, ITK, CCL5, ETS1, CEP290, TNFRSF13B, CCL4, PVRIG, SKAP1, IL32, DEFA5, GZMB, CYFIP2, GZMM, DEFA6, NLRP9, RAET1G, PRF1, PYHIN1, CTSW, GZMA, ULBP2, IFNG, CRTAM, APCS, GNLY, TBX21, SERPINB3, CST7, PPBP, LAG3, DEFB1, ZAP70, KLRK1, CD27, ZNF683, IFNA4, KLRD1, UBASH3A, APOBEC3G, EXO1, TGFBR3, XCL1, TRAT1, KLRC1, PRKCQ, EOMES, KIR2DL1, MOG, LY9, KIR2DL4, ACKR4, KLRF1, CXCR6, GPR33, APOBEC3H, TCN1, HRNR, RORA, CD247, CD3G, CD160, MYC, KIR3DL2, SLA2, XCL2, SH2D1A, DEFB125, VCAM1, LCK, RASGRP1, NCR1

Column: 262_2020_2727_MOESM5_ESM.xlsx-SheetD-D
Caption: Supplementary file5 (XLSX 26 kb)
Genes (41): PDGFA, ITGA2, MTUS1, SAA1, PTPRK, SCG2, RBFOX2, RAB25, SAA2-SAA4, CTTN, TSPAN1, EPCAM, LAMA4, TPM1, RRAS2, LAMA3, GPR15LG, ATP1B1, EMP2, PRSS3, CEACAM5, HOXB9, NOX1, ID1, EDN1, SAA2, MARVELD3, DDR1, IFITM1, FERMT1, DEFA1, SRPX2, CDH1, SAA4, S100A14, ITGA6, CEACAM6, EFNA1, SLC12A2, EGFR, CD24

Column: 262_2020_Article_2727.nxml--Primer
Caption: to cDNA using QuantiTect Reverse Transcription Kit (Qiagen). PCR reactions for ARG1, IDO1, IL1B, CCR**2**  Primer sequences for qRT-PCRARG1IDOIL1BIL6CCR2CD274LGALS9β-actin
Genes (7): ARG1, IL6, IL1B, CD274, IDO1, CCR2, LGALS9
